Paper: PMC11254756
Source: Rummagene, which extracts columns of genes from supplementary tables. Genes are given as human symbols even where the study used another organism, and not in the table's order.

Column: 41586_2024_7671_MOESM3_ESM.xlsx-DEG_Pseudotime-C1
Genes (5): C2, C3, C4A, C5, C6
